Paper: PMC7594932
Source: Rummagene, which extracts columns of genes from supplementary tables. Genes are given as human symbols even where the study used another organism, and not in the table's order.

Column: mmc2.xlsx-DE_genes-Supplementary_Table_2_List_of_significantly_FDR_P_0_05_differentially_expressed_genes_between_PLEC_deletion_and_control_samples
Caption: Multimedia component 2
Genes (230): A2M, ABCC1, ABHD17A, ABI3BP, ADAMTS1, ADAMTS4, ADAMTSL1, ADGRL2, ADORA2B, ADRM1, AHR, APPBP2, ARHGAP18, ARHGAP26, ARHGEF2, ARMCX2, ASAP3, ATAD3A, ATP2B4, AVL9, BBLN, BBS2, BCAR1, BCAS4, BCOR, BTN3A1, BTN3A3, C1GALT1, C1R, C4B, CA12, CAPN15, CBARP, CCDC124, CCDC85B, CCN1, CCNY, CHI3L1, CHLSN, CHST3, CLU, COL3A1, CRYBG1, CSMD2, CXXC5, CYBC1, DACT1, DCBLD2, DDIT4, DDR2, DHCR7, DHRS11, DLX2, DNAJB4, DUSP1, DUSP5, DUSP6, DUSP7, EFR3A, EGR1, EIF4A2, ENPP2, EPAS1, EVI2A, F3, FADS2, FAM20A, FBN1, FGF7, FKTN, FLYWCH1, FNDC3B, GANAB, GATAD2A, GBP1, GCNT1, GFPT1, GFPT2, H2AX, HERC6, HFE, HHIP, HIC2, HMGCS1, ID1, ID2, IER5L, IFI27, IFI44, IFI44L, IFI6, IFIH1, IFIT1, IFIT3, IFITM1, IGFBP6, IL1B, INHBA, IRF2BPL, ITGA7, JRK, JUNB, JUND, KANSL1, KDELR3, KITLG, KLHL15, KLHL21, KPNA4, LDHA, LDLR, LIPA, LPAR1, LPCAT1, LRCH3, LRFN4, MAFK, MAGED2, MSMO1, MTCL1, MX1, MX2, MYADM, MYBBP1A, MYCBP, MZT2A, MZT2B, NCOA7, NID2, NOSIP, NPTX1, NT5E, NTNG1, NUDT3, OAS1, OAS2, OAS3, OASL, OLFML2A, P3H1, P4HA1, PAK4, PAMR1, PAPPA, PARP9, PCDH18, PDE4D, PDIA5, PDXDC1, PFN1, PHACTR2, PHLDA1, PIM3, PLCD1, PLEC, PLEKHG4, PLPP3, POT1, PPP1R12B, PPP1R12C, PRR7, PTGFR, PTX3, PUF60, RAB11B, RBM3, RBM38, REXO1, RFLNB, RIGI, RNF126, RPL36A-HNRNPH2, RPLP1, RSAD2, RYBP, SAMD9, SAMD9L, SAMHD1, SAPCD2, SAT1, SCD, SCN1A, SERTAD1, SGK1, SIAE, SIVA1, SKI, SLC25A10, SLC25A6, SLC2A10, SLC7A5, SLFN11, SLFN5, SMIM11, SNAI1, SOCS3, SP110, SPG11, SRPX, SRPX2, STARD13, STAT1, STAT2, STMN3, SUGP1, SVEP1, TATDN2, TBC1D8B, TMEM154, TMEM38B, TNXB, TP53BP1, TPGS1, TRIB1, TRIB2, TRPS1, TTYH3, UGCG, UPK3BL1, XAF1, YES1, YIPF6, YWHAE, ZFP36, ZNF219, ZNF395, ZNF451, ZNF605, ZNF628, ZNF654

Column: mmc2.xlsx-DE_genes-Unnamed_1
Caption: Multimedia component 2
Genes (251): A2M, ABCC1, ABHD17A, ABI3BP, ADAMTS1, ADAMTS4, ADAMTSL1, ADGRL2, ADI1, ADORA2B, ADRM1, AHR, APPBP2, ARHGAP18, ARHGAP26, ARHGEF2, ARMCX2, ASAP3, ATAD3A, ATP2B4, AVL9, BAG6, BBLN, BBS2, BCAR1, BCAS4, BCOR, BTN3A1, BTN3A3, C1GALT1, C1R, C4B, CA12, CAPN15, CBARP, CCDC124, CCDC85B, CCN1, CCNY, CFB, CHI3L1, CHLSN, CHST3, CLU, COL3A1, CRYBG1, CSMD2, CXXC5, CYBC1, DACT1, DCBLD2, DDAH2, DDIT4, DDR2, DHCR7, DHRS11, DLX2, DNAJB4, DUSP1, DUSP5, DUSP6, DUSP7, EFR3A, EGR1, EIF4A2, ENPP2, EPAS1, EVI2A, F3, FADS2, FAM20A, FBN1, FGF7, FKTN, FLOT1, FLYWCH1, FNDC3B, GABBR1, GANAB, GATAD2A, GBP1, GCNT1, GFPT1, GFPT2, GLIS2, H2AX, HERC6, HFE, HHIP, HIC2, HLA-DMA, HLA-DRA, HMGCS1, HSPA1B, ID1, ID2, IER5L, IFI27, IFI44, IFI44L, IFI6, IFIH1, IFIT1, IFIT3, IFITM1, IGFBP6, IL1B, INHBA, IRF2BPL, ITGA7, JRK, JUNB, JUND, KANSL1, KDELR3, KITLG, KLHL15, KLHL21, KPNA4, LDHA, LDLR, LENG1, LIPA, LPAR1, LPCAT1, LRCH3, LRFN4, MAFK, MAGED2, MATR3, METRNL, MSMO1, MT-ND6, MTCL1, MX1, MX2, MYADM, MYBBP1A, MYCBP, MZT2A, MZT2B, NCOA7, NDUFA10, NID2, NOSIP, NPTX1, NT5E, NTNG1, NUDT3, OAS1, OAS2, OAS3, OASL, OLFML2A, P3H1, P4HA1, PAK4, PAMR1, PAPPA, PARP9, PBX2, PCDH18, PDE4D, PDIA5, PDXDC1, PFN1, PHACTR2, PHLDA1, PHLDA2, PIM3, PLCD1, PLEC, PLEKHG4, PLPP3, POT1, PPP1R10, PPP1R12B, PPP1R12C, PRR7, PTGFR, PTX3, PUF60, RAB11B, RBM3, RBM38, REXO1, RFLNB, RIGI, RNF126, RPL36A-HNRNPH2, RPLP1, RSAD2, RYBP, SAMD9, SAMD9L, SAMHD1, SAPCD2, SAT1, SCD, SCN1A, SERTAD1, SGK1, SIAE, SIVA1, SKI, SLC25A10, SLC25A6, SLC2A10, SLC7A5, SLFN11, SLFN5, SMIM11, SNAI1, SOCS3, SP110, SPG11, SRPX, SRPX2, STARD13, STAT1, STAT2, STMN3, SUGP1, SVEP1, TATDN2, TBC1D8B, TMEM154, TMEM38B, TNXB, TP53BP1, TPGS1, TRIB1, TRIB2, TRIM27, TRPS1, TTYH3, UGCG, UPK3BL1, VARS1, XAF1, YES1, YIPF6, YWHAE, ZC3H3, ZFP36, ZNF219, ZNF395, ZNF451, ZNF605, ZNF628, ZNF654
